Source: Rummagene, which extracts columns of genes from supplementary tables. Genes are given as human symbols even where the study used another organism, and not in the table's order.

Genes (6): NKAIN2, ADAM23, TIAM2, TCF4, TBX21, MACF1
Column: 13100_2018_136_MOESM4_ESM.xls-PCR_and_Capillary_sequencing-Unnamed_10
Caption: and another one was observed in both tissues. The resulting PCR products (see Fig. **4**)  This file contains a table with results of PCR validation and capillary sequencing of 12 randomly selected putative somatic Alu insertions. (XLS 70 kb)

Genes (211): ARL15, ADAM23, CFAP70, UBE2G1, DOK6, TMEM87A, COL22A1, CNTN3, ALOX5AP, ZMYND12, TCERG1, IHO1, ATRNL1, IQGAP2, GRM8, HMCN1, KCNMA1, CTSO, ALDH1A1, CSMD3, MAML3, AGL, PDCL2, GRID2, HMGB1, KCNIP4, MLLT3, SGCD, EYS, CNTN6, CHST12, CACNA2D1, LHFPL3, TENM3, RNF180, RYR2, STARD9, ATR, ADGRL2, ACSS3, IL1RAPL1, NKAIN2, CFAP20DC, OTOG, DZIP3, GABRG3, DCC, TEX14, TMEM196, SH3RF3, PTH2R, STK31, KIF13A, MACROD2, NEK11, TCF4, TOP1MT, MMP2, DIP2A, HECTD1, CHODL, SVOP, PRKN, NRG2, SLC25A26, MYT1L, LIMA1, ANK3, IMPG2, ZCCHC10, TMEM156, LAMC3, TRIM36, TBX5, ZIM2, TBC1D32, RGSL1, HIVEP2, EDAR, TAB3, RAB4A, NTM, NUBPL, NLGN4X, VPS13C, RBM47, BICC1, ATP9B, MAP1LC3B, TBX21, MAP3K7CL, BTG3, ARHGAP42, MACF1, SACK1F, SLC2A13, CEP70, KIF1B, ARAP2, NDST4, COPA, DDX52, KCNC2, DDX31, UBR2, NRG3, RPA3, SORCS3, FOCAD, LAMC1, ANKS1A, TRANK1, RUNX1T1, DNAH5, SLAIN2, SYNE1, PDGFD, COL24A1, FMN1, TIAM2, SLC39A11, KIF16B, SNCAIP, CDH13, MYOF, ADAM10, DHX8, LAMA2, MYO9B, CFAP299, EML4, FRY, TEX11, ZNF385D, NUB1, NEGR1, JAKMIP1, ADGRL3, LRP1B, RGS5, ZSWIM5, LOX, SNX16, CRYL1, PRG2, FMNL2, PTPRK, CACNG3, PCDH15, HYCC2, HSP90B1, RGS7, EXOC6B, ATP11C, ERICH6B, ZCCHC2, TRNT1, TUBGCP5, C5, PLXDC2, ZNF143, SDK2, ACSM1, INPP4B, DLG2, BAZ2B, GNA12, EDEM2, EZH2, LAPTM4B, COLGALT2, ZNF609, NPIPB7, ACACA, MICAL2, PLEKHA5, SPAM1, KHDC4, A2ML1, ADD2, EYA3, CALD1, IGSF1, CCDC88A, SLC44A5, KIF5B, APOOL, MON2, NCOR2, PDE8B, CNTRL, ERC2, SPARCL1, GLIS3, GRIN2B, FOXO1, RPSA2, CACNA1E, LOXHD1, SH3TC2, DICER1, TENM2, RELN, TLK1, YES1, CLSTN2, CADM2, NPAS3, IGF1R, CMC2, TRAPPC9
Column: 13100_2018_136_MOESM2_ESM.xls-Putative_Somatic_Alu-Unnamed_10
Caption: Three libraries (“unnormalized”, “normalization 1” and “normalization **2**)  This file contains a table with coordinates of identified putative somatic RE insertions in “unnormalized”, “normalization 1” and “normalization 2” libraries. (XLS 84 kb)

Paper: PMC6208084
